Paper: PMC7989455
Source: Rummagene, which extracts columns of genes from supplementary tables. Genes are given as human symbols even where the study used another organism, and not in the table's order.

Column: IPJ-29-47.nxml--Variables; IPJ-29-47.nxml--Variable; IPJ-29-47.nxml--n
Caption: **Table 5**  Interitem correlation and correlation between items of the Indian scale for fear of related to COVID-19 and subjective well-being in the general population (n=118)C1C8C9C2C3C6C7C4C5SWB
Genes (7): C2, C7, C6, C3, C4A, C9, C5
